Paper: PMC12812543
Source: Rummagene, which extracts columns of genes from supplementary tables. Genes are given as human symbols even where the study used another organism, and not in the table's order.

Column: Datasheet1.pdf-1-LRRC32
Genes (9): DLL1, TBX20, FOXF1, MIXL1, PDGFRA, TBXT, NKX2-5, LRRC32, HAND1

Column: Datasheet1.pdf-6-SDF1A
Genes (11): TGFB1, BAX, IL10, HGF, VEGFA, PTGS2, YAP1, PTGER4, CXCR4, AGRN, FOXA2

Column: Datasheet1.pdf-9-ADRA1D
Genes (51): SOX17, NOTCH1, RGS2, CHRM3, SLC8A1, CAMK2A, TBX2, FGF2, KDR, SHH, ADCY5, PDGFRA, PRKAR2B, IRX4, TNNI3, PRKCH, PAX6, HEY1, NKX2-5, BMP4, RGS3, RGS16, GJA5, SOX1, KCNB1, ADCY4, TBXT, NOG, CXCR4, RGS14, GJA4, BMPR1A, NFATC1, ATP1B2, CACNA1B, ARRB2, GJB4, CACNA1C, TBX1, SCN5A, CAMK2D, KCNJ5, FOXC2, MESP1, GATA4, ARRB1, WNT3A, GNAO1, ADRB1, SOX2, KIT

Column: Datasheet1.pdf-9-NRG2
Genes (47): BMP7, WNT5B, DNMT3B, EREG, CHRD, VAV3, DLL1, ZIC2, CAMK2A, PPP2R2B, HMGA2, TCF7L1, PARP8, PAX6, ACVR2B, TBX3, WNT4, WNT3A, FZD4, WNT7B, TEAD2, FZD3, TGFA, WNT9B, MAPK10, BMP4, PPM1J, TBX1, SOX2, CCN2, FOXO1, FOXD3, FOXC2, LEF1, RARB, PRKCH, BMPR1A, WDFY2, WNT5A, WNT7A, NOG, CD44, SOX17, FZD9, FZD7, AREG, FRAT1
